Gene lists read by software from the paper's tables and supplementary files (Rummagene). Names were converted to human gene symbols, whatever the organism studied; row order is not kept.

Genes (6): FOS FOSB HADHA JUN NRIP1 PPP1R15A
Column: 2092390.nxml--GENES

Paper: PMC4525229
